Paper: PMC4850861
Gene lists read by software from the paper's tables and supplementary files (Rummagene). Names were converted to human gene symbols, whatever the organism studied; row order is not kept.

Column: f1000research-4-6710.nxml--Acute_Bladder_Inflammation
Caption: β2-microtubulin. Inflammatory mediators were categorized into cytokines, chemokines, growth factors, enzymes, and ‘other’ ( **Table S1**)  Cytokine qRT-PCR Array Card TargetsCCL1CCL2CCL3CCL4CCL5CCL6CCL7CCL9CCL11CCL12CCL17CCL19CCL20CCL21bCCL22CCL24CCL25CCL26CCL27CCL28CX3CL1CXCL1CXCL2CXCL3CXCL4 / Pf4CXCL6CXCL7 / PpbpCXCL9CXCL10CXCL12CXCL13CXCL14CXCL16CXCL17XCL1
Genes (8): PROK2, CCL3, CXCL2, CXCL3, IL6, IL10, NOS2, CSF3

Column: f1000research-4-6710.nxml--Unnamed_4
Genes (7): CXCL11, PROK2, CXCL17, CXCL2, BDNF, NOS2, IL17A

Column: f1000research-4-6710.nxml--Chemokines
Genes (29): CXCL10, CCL28, CCL11, CCL2, CX3CL1, CCL5, CXCL6, CCL7, XCL1, CCL25, CXCL16, CXCL2, CCL20, CXCL12, CXCL1, CCL17, CCL22, CCL24, CXCL9, CCL1, CXCL13, CCL4, CCL19, CCL27, CCL3, CCL26, CXCL17, CXCL14, CXCL3
